Paper: PMC10356838
Gene lists read by software from the paper's tables and supplementary files (Rummagene). Names were converted to human gene symbols, whatever the organism studied; row order is not kept.

Column: 41598_2023_38340_MOESM1_ESM.pdf-1-Ensemble_Gene_ID; 41598_2023_38340_MOESM1_ESM.pdf-1-Gene_Symbol
Caption: PCOS individuals versus controls who were either healthy people or non-PCOS individuals (Supplementary Table **1**)  Supplementary Information
Genes (19): ADGRB1 BAX BID CASP8 CCNB1 CCNB2 CCND1 CCND3 CCNE2 CCNG1 CD82 CDK1 FAS MDM2 PMAIP1 PTEN SFN STEAP3 THBS1
